Gene lists read by software from the paper's tables and supplementary files (Rummagene). Names were converted to human gene symbols, whatever the organism studied; row order is not kept.

Genes (16): CAMP, CD163, CD274, CTLA4, CYP24A1, CYP27B1, HIF1A, HLA-DRA, HMOX1, ICAM1, IL10, IL6, MIF, THBD, TNF, VDR
Column: jciinsight-10-193523-s218.xlsx-Fig_6A-Entire_cohort; jciinsight-10-193523-s218.xlsx-Fig_6A-Entire_cohort_1; jciinsight-10-193523-s218.xlsx-Fig_6B-Septic_shock; jciinsight-10-193523-s218.xlsx-Fig_6B-Septic_shock_1; jciinsight-10-193523-s218.xlsx-Fig_6C--_Septic_shock; and 21 more

Genes (42): ACSL1, AQP9, AREG, BCL2A1, BTBD16, CAPN14, CDKN2D, CLU, CORO1B, DUSP1, FAM20A, FAM20C, FCGR3A, FLVCR2, FN1, G0S2, GIMAP8, GLDN, GPRC5C, HSPB1, IFI27, INSYN2A, MFGE8, MSR1, NAMPT, NFIL3, NKG7, NNMT, NOX5, ODC1, PIM1, PIM3, RETN, S100A12, S100A8, SLC25A37, SMOX, SOCS3, ST14, TMPRSS2, TUBB2A, UPP1
Column: jciinsight-10-193523-s218.xlsx-Fig_S6A-Entire_cohort; jciinsight-10-193523-s218.xlsx-Fig_S9A-Entire_cohort

Genes (34): ACKR3, BTBD16, C1QA, C1QB, C1QC, CTSL, DDIT4, ELL2, EPB41L3, FCGR3A, FOSB, G0S2, GLDN, H2AC6, HBEGF, IFITM3, IL1R2, JUN, KBTBD6, LILRA3, NFKBIA, NPHP1, NR4A1, PLEKHA6, SH3RF3, SLC28A1, SNX9, SOCS3, SPRY2, TAMALIN, THBS1, TNFSF14, VSIG4, ZSWIM4
Column: jciinsight-10-193523-s218.xlsx-Fig_S6A-Entire_cohort_1; jciinsight-10-193523-s218.xlsx-Fig_S9A-Entire_cohort_1

Genes (106): ACSL1, ACTL8, ADCY3, ADGRG3, ADM, AGFG1, AK8, ASPH, BCL2A1, BCL3, C1QA, C3AR1, CAPN14, CORO1B, CRIPTO, CST3, CST7, CXCR2, DUSP1, E2F2, ELL2, FAM89A, FCGR3A, FLT3, FLVCR2, FOSL1, FSIP1, G0S2, GIMAP4, GIMAP6, GIMAP8, GLUL, GPRIN3, GSDMC, H2BC5, H3C12, H4C5, HBEGF, HOPX, ID1, IFITM10, IL18R1, IRF2BPL, JUN, JUNB, KLHL2, LILRA3, LIMK2, LYVE1, MAFF, MAP3K8, MCTP2, MERTK, MMP20, NAMPT, NFIL3, NFKBIA, NKG7, NNMT, NOX5, ODC1, P2RY1, PADI4, PAMR1, PFKFB3, PI4K2A, PID1, PIM1, PLK3, PPARG, PRELID1, PRIMA1, PTGER2, RAB20, RGL1, RHOH, RIN1, RNASE1, RPUSD1, RTN1, RXFP2, S1PR3, SCAND1, SEMA6B, SH3PXD2B, SLC12A1, SLC25A37, SLC40A1, SLC66A2, SLC7A5, SMOX, SNX9, SOCS3, SPRED2, SPRY2, TAGAP, TFRC, THBD, TLE1, TMPRSS2, TNNT1, TP53INP2, TRABD, UAP1, UPP1, ZDHHC20
Column: jciinsight-10-193523-s218.xlsx-Fig_S6B-Septic_shock

Genes (56): ABHD17C, ABLIM3, ACSL1, ADAMTS2, ADM, AGFG1, AMPH, AREG, ARL4A, DDIT4, DEXI, ELL2, EPB41L3, EREG, FKBP5, FLVCR2, FMN1, G0S2, GLUL, H4C5, HBEGF, IL10, IL1R2, JDP2, KIF26A, KLF9, MAP3K8, NAMPT, NFKBIA, PID1, PRIMA1, RAB20, RBPMS2, RFX4, RTN1, S1PR1, SAMSN1, SAP30, SEMA6B, SESN2, SLC39A8, SLC6A4, SMOX, SNX9, SOCS3, SPRY2, SRGAP1, TAGAP, TAMALIN, TEKT1, TFRC, THBS1, TNFRSF21, TPST1, VSIG4, ZBTB16
Column: jciinsight-10-193523-s218.xlsx-Fig_S6B-Septic_shock_1

Genes (28): ADGRG3, AREG, BTBD16, CLU, EPB41L3, FAM20A, FOSB, FSIP1, GLDN, GPRC5C, H2BC5, HSPB1, IFI27, IFITM10, IFITM2, INSYN2A, JDP2, KIRREL1, MFGE8, MS4A4A, MSR1, MT1F, NIPAL4, S100A12, S100A8, ST14, TUBB2A, VSIG4
Column: jciinsight-10-193523-s218.xlsx-Fig_S6C--_Septic_shock

Genes (24): ATP13A5, BTBD16, C1QB, C1QC, CLU, CTSL, FCGR3A, FOSB, FSIP1, H2AC6, H2BC5, IFITM2, IFITM3, JUN, KBTBD6, LILRA3, NPHP1, NR4A1, SH3RF3, SLC28A1, SYN1, TIMP1, TPPP3, VSIG4
Column: jciinsight-10-193523-s218.xlsx-Fig_S6C--_Septic_shock_1

Genes (8): G0S2, HBEGF, NFKBIA, NR4A1, P2RY12, RASAL1, SOCS3, VSIG4
Column: jciinsight-10-193523-s218.xlsx-Fig_S9B-Male_1

Genes (28): ACKR3, AGFG1, BCL2A1, CLU, DAAM2, E2F2, FAM20A, FLVCR2, FOSL1, GIMAP6, GPRIN3, ID1, IL1R2, INSYN2A, JUN, MARCO, MOCS1, NFKBIA, NKG7, PIM1, PIM3, RNASE1, SLC25A37, SOCS3, SPRED2, TUBB2A, UPP1, VSIG4
Column: jciinsight-10-193523-s218.xlsx-Fig_S9C-Female

Genes (24): ALOX15B, ARMH1, C1QB, C1QC, CATIP, CD163, CLU, DUSP1, FCGR3A, FOSB, IER2, IFITM10, JUN, LDLR, NKG7, P2RY1, PLEKHG2, PRKCG, TEX14, THBS1, TIMP4, VSIG4, ZNF776, ZSWIM4
Column: jciinsight-10-193523-s218.xlsx-Fig_S9C-Female_1

Paper: PMC12581674
